Source: Rummagene, which extracts columns of genes from supplementary tables. Genes are given as human symbols even where the study used another organism, and not in the table's order.

Genes (15): CD3G, EPB42, ZNF831, HLA-DPA1, ANXA3, GSTP1, BTN3A2, IGF2BP2, MME, GBP2, HK3, STOM, SLC1A5, LAT, SERPINB1
Column: shk-57-384-s001.docx-4-eTable_5_Fifteen_gene_function_description_and_protein_function_2
Caption: Supplemental Digital Content

Paper: PMC8868213
